Source: Rummagene, which extracts columns of genes from supplementary tables. Genes are given as human symbols even where the study used another organism, and not in the table's order.

Genes (612): BHMT2 RPL22 GPX3 CDC42 NDUFB10 PPP1CA UBE2V2 ATP2A1 S100A11 SARS1 ATP1A2 ALDH7A1 RAP1B ANXA6 ERLIN2 ALB RPL7 NDUFC2 ATP5F1D OXCT1 CAND2 C5 EEF1D PDIA3 ETFA VTN COPS4 PSMA5 SUCLG1 VAPA CBR3 EIF3J PSPH RPS4Y1 DNAJA4 OGDH TPI1 MAPRE2 CCT2 SYNPO2L TNNC1 HSD17B10 OARD1 ELOC IGLL1 COL6A2 CNDP2 APOA4 RPS13 CAMK2D KRT8 HSDL2 S100A1 NPEPPS HDHD2 AHSG CACNA2D1 HNRNPH1 RPL24 NEXN COL6A3 TBCA HSPB1 LCP1 HIBADH MYL10 ATP5MG ATP5PF PRDX6 HADH MAPRE1 NAP1L4 EIF5A2 RPS6 TXNL1 PABPC4 MYBPC2 PSMA4 RNH1 NIPSNAP2 ANXA4 PSMA6 GPD1L RPS21 ENO3 DCTN2 NAP1L1 TPM2 TUFM FETUB HSPB7 NNT USP5 OBSCN ARL6IP5 MYLK SNX3 NDUFAB1 KRT24 RPL12 CCT4 PKLR HSP90AB1 MYL6 MYLK2 CAVIN4 CHCHD3 ATP5PD PFN2 TNXB FBP2 CALR SAR1B RPL5 DDX1 MFAP5 RPL4 CAPZA2 LMNA KPNA4 SMYD1 PSME1 CA2 GPX1 MYH10 TNNC2 DHRS7C GAPDH ACTN2 BLMH NUCLEOLIN RPS26 PSMC5 ETFDH CISD1 FMOD CSRP1 UBE2N ANP32A DTNA NDUFA5 CLTC TAGLN2 SEC13 ACTC1 SPTB NDUFS1 ARHGDIA TUBA1A ANXA5 PSMB1 PHKB RPLP1 YWHAQ MYOM1 REEP5 MTHFD1L MYOM2 NPM1 ACTA1 FKBP1A ACTG1 NID1 CKB CAVIN1 COXFA4 NDUFS5 TAGLN TNNI1 ASPH PSMA7 CHMP4B ACAD9 VIM TNNI2 MSN ALDH9A1 NPEPL1 COQ8A CTSD SUMF2 HADHB RAB11A ENO1 NDUFS2 YWHAZ RPS7 DCN S100A10 C4A P4HB UGP2 DBI LAMA2 TGM2 PDHA2 SUCLA2 OLA1 CFL2 MB BIN1 TPM3 S100A6 COX6A1 AKR7A2 GSN NSFL1C CAP2 ACAA2 PDLIM3 RPLP0 RAB1B SOD1 UQCR10 ARF4 RPS16 BAG3 CFD SLC25A3 ESD UQCRB COX6C AK2 THY1 CAV1 RACK1 PDIA4 TXN AARS1 TPD52L2 PRDX4 EIF4G2 IDH3A NDUFA13 PGK2 AAMDC FHL1 HNRNPR FABP4 RPS2 DDX17 FABP5 HSPD1 SPEG DLD PGM1 PGP DDX3X NDUFA9 PRELP CARNS1 AHCY HDGF ANXA11 MTPN PRDX1 SYNPO C1QBP ADSS1 PSMA1 EIF4A2 PHKG1 ADSL PPIA CAMK2G UQCRC1 CALM1 NUTF2 RPL10A TNNT3 NDUFS4 STIP1 EHD3 RAB10 CAMK2A NDUFV2 HINT2 ALDH6A1 YWHAE HINT1 TPM1 ALDH4A1 ATP5PO BKGD GPD1 MYOM3 RAN FH COL1A1 DES SDHA BBS5 IMMT TRDN TALDO1 COL1A2 PDLIM5 RPL23A APOBEC2 CYCS ACYP2 VCP EIF2S1 COQ9 DARS1 HRG TCP1 SRSF1 MYL3 FGG MIF PFKM RPL11 SYNPO2 APOH CCT3 GSTK1 FBN1 KPNB1 GC FN1 UQCRC2 RPL19 RYR3 ACTB GATD3 RPS27A CKM PDCD6IP HSP90B1 MYL12A NDUFA10 PSMC1 HADHA DHRS7B LAMC1 UQCRFS1 YBX3 PRPS1L1 PFKL RPS28 ACADS MDH2 AKR1B1 AK1 DLST RTN4 ANP32E MYH7B GLUD2 NUDT16L1 RPL27 TLN1 HNRNPA2B1 PLS3 CAPZB HSPB9 AGL HNRNPAB MAPK3 NDUFS3 AIFM1 LDHB ATP2A2 NDUFB6 COX4I1 PCMT1 DMD LMOD3 GAMT PCBP2 ETF1 CCT7 MYPN EEF1A1 NDUFS7 PYGL CASQ2 RPS3 SLC37A4 MARCKS SYNM HNRNPH3 PPID PYGB PARK7 NDUFS6 ADA ACAT1 LAMB1 ECI1 ECHS1 RPL14 MYOT PHB1 MYBPC3 LDHA PREP PSAP KLHL40 TKTL1 CCT5 TUBB4B KLHL31 GPI TTR ACY1 AUH NEB ACP1 G3BP1 VDAC2 TF ALDOC MYBPH MYOZ2 FKBP3 SPTAN1 TXNDC5 DLAT FBLN5 PPP1CB VDAC1 PSMC3 ATP5IF1 EPRS1 SPINK5 IGFN1 RPS17 DYSF CRYAB JCHAIN PDHB SLC25A12 ALDH1L2 POSTN SELENBP1 HSPA5 SOD2 HSPA9 LDB3 FABP3 ALDH2 RPS12 HK1 UBE2D3 PHB2 OGN DNPEP XIRP1 PFDN5 RPS15A TMEM38A VCL TMPO YWHAH PLPBP ACTN1 PON1 HSPB2 NDUFS8 ATP5F1B RDX RPLP2 HSPB8 HSP90AA1 MYOZ1 PHKA1 COL3A1 NACA TMOD4 YWHAG MPI PSMA3 FLNB CRAT NDUFB11 MYH11 COL6A1 IDH2 PSMC6 GOT2 IDH3B GNB1 SKP1 EIF5A ERH TTN DUSP3 RPL30 SDHB CAPZA1 ANXA2 GLUL KRT3 HNRNPA3 PRDX3 PDCD5 NAXE MYL2 MT-CO2 UCHL3 UQCRHL ME1 RPL35 UCHL1 ACSL1 MDH1 ATP5PB RPSA TPT1 CHST4 CS COX5A FGA DECR1 SPTBN1 UNC45B HSPA8 FXR1 GPD2 SRL ATP5F1C CAPG RPL34 SLC25A4 STBD1 FTH1 EEF2 ACTN4 RPL36 PGM5 ATP1B1 HSPA4 HSPA2 LTA4H RARS1 PTGES3 CCT8 ANXA1 EEF1B2 FUNDC2 SLC4A1 BPGM TMOD1 PGAM1 BZW2 RHOC NDUFA2 CRKL IVD ANKRD2 MYL11 FDPS PSMC2 DSTN PEBP1 SNTA1 EDF1 RPL8 RPS14 PPP1R3A LMNB2 IMPDH2 SERPINH1 GDI1 FKBP1B NDUFV1 MYH9 EIF2S3 PDIA6 GSTO2 ACO2 RPS8 NEFL GYG1 EIF1 RPS27L MYL1 PSMD11 GSTM2 GLO1 RPS3A ALDOA TXNDC17 DYNC1H1 NDUFB4 PDHX PLG ITIH3 HAGH VAPB GOT1 LUM HBB WDR1 TGFBI HSPG2 CKMT2 PLIN4 NDUFB8 SYPL2 AMPD1 EEF1A2 HSPE1 PACSIN3 CACNB1 ACTR1A ACADL CORO6 APOA1 TIMM8A
Column: mmc1.xlsx-Suppl_table_1A-All_Proteins-Unnamed_21

Genes (123): MB MYL3 ACTG1 TNNI1 PDHB ADA UQCRC1 CA2 NDUFA10 NDUFB8 LMNB2 NDUFS8 COL1A2 CFD NEB DLST JCHAIN RNH1 FTH1 ALDH6A1 TAGLN FMOD OGN TPM3 SLC4A1 HRG ECHS1 DLD GSN COQ9 GLUD2 AK2 ANKRD2 ACO2 S100A1 MYBPC3 FH IDH2 C4A HSDL2 MYOM3 TF TPM2 AKR1B1 GC MYH7B SDHA HADHA FBLN5 ANP32A APOH MYL6 GPX1 MTHFD1L PRDX1 GSTO2 SPTAN1 GPD1L FABP5 TKTL1 MYOT GLUL ACAA2 MYLK ETFA TPM1 DLAT DECR1 UQCRC2 DNAJA4 SPTB ACADL GOT1 HDGF SPINK5 TGM2 VAPB NDUFB6 COX6A1 GSTK1 GPX3 NUTF2 LDHB TNNT3 HBB FBN1 ACAD9 MYOZ2 ENO1 LAMA2 FETUB SYNPO APOA1 FABP4 FHL1 COL3A1 ALDH4A1 PKLR NDUFS1 VTN ACAT1 NNT HSPB7 UQCRB TTN MYH11 ATP5PF LUM COL1A1 HSPB1 ATP2A2 TMOD1 CSRP1 CBR3 HADHB ATP5F1C COQ8A MDH1 MFAP5 MYL2 MYL10 PRELP APOBEC2
Column: mmc1.xlsx-Suppl_table_1B_-Upregulated-Unnamed_21

Genes (147): CORO6 NEXN IMPDH2 NSFL1C BZW2 RPLP2 CAP2 TPM1 PON1 GPD1 EEF1B2 TCP1 EEF2 NEB EIF4G2 SYNPO2 PGM1 LTA4H DARS1 IGFN1 FBP2 EIF4A2 PSPH UNC45B CCT4 RPL30 SARS1 GPD2 RPS27L EIF1 CCT8 NAP1L4 CARNS1 NACA RPS6 LDHA ENO3 PFKL UCHL3 PCBP2 RPS28 TNNT3 RARS1 RPS8 AARS1 PSMC2 CRKL GPI RPL12 MYPN ADSL DDX3X ADSS1 PGAM1 BHMT2 BPGM EIF5A STBD1 ARL6IP5 ME1 TPD52L2 GLO1 ARF4 MARCKS RPSA KLHL40 RPL5 FKBP1A RPS2 RPS3A PDCD6IP PPP1R3A HSPB8 TPT1 RPL19 PKLR CRAT RPL10A HSPB2 TPI1 KPNA4 TXNDC17 RPS15A PGP RPL27 EPRS1 CNDP2 ACTR1A PSMD11 BBS5 AMPD1 AGL ACTC1 RPS21 RPS4Y1 ETF1 AK1 PFKM EIF2S3 PPP1CA RPL35 PDCD5 MYBPC2 DTNA RPLP0 VDAC1 PHKB FKBP1B G3BP1 RPL8 RPS16 GAMT GAPDH UCHL1 ALDOA RPS12 RPS27A NPM1 PHKG1 RYR3 RPL23A RPS17 ELOC RPS3 CAPZA1 RPL36 RPL22 PHKA1 RPS26 SERPINH1 PSMC5 RPL7 RPL11 RACK1 XIRP1 PGK2 SLC37A4 MYBPH EEF1D RPS13 ACY1 HK1 TMOD4 EEF1A2 MYOM2 PYGB COL6A2
Column: mmc1.xlsx-Suppl_table_1C_-_Downregulated-Unnamed_21

Paper: PMC12723023
